Paper: PMC12844934
Gene lists read by software from the paper's tables and supplementary files (Rummagene). Names were converted to human gene symbols, whatever the organism studied; row order is not kept.

Column: plants-15-00205.nxml-Table_2-Site
Genes (7): RPS13, RPS15, RPS16, RPS17, RPS18, RPS19, RPS20
